Paper: PMC12282115
Source: Rummagene, which extracts columns of genes from supplementary tables. Genes are given as human symbols even where the study used another organism, and not in the table's order.

Column: jvi.02298-24-s0001.pdf-2-Target
Genes (20): CCL2, CCL5, CCL8, CCR4, CCR5, CD200R1, CD274, CTLA4, CXCL10, CXCR5, HAVCR2, HPRT1, IDO1, ISG15, LAG3, MX1, MX2, PDCD1LG2, SPP1, TREM2
